Paper: PMC9248766
Source: Rummagene, which extracts columns of genes from supplementary tables. Genes are given as human symbols even where the study used another organism, and not in the table's order.

Column: DataSheet2.CSV--Unnamed_0
Caption: Click here for additional data file
Genes (304): ABCC2, ABCD2, ACTN3, ADRA2C, ALOX15B, AMPH, ANKRD45, AREG, ARSL, ART3, ASCC3, ASIC1, ATAD3C, ATF5, ATP6V1C2, ATR, AVIL, BHLHE22, BRINP1, C15orf62, C1QTNF1, C3orf52, C5orf46, CADM3, CARMIL2, CASKIN1, CASP14, CCDC126, CCDC190, CCDC69, CCDC81, CD82, CDH4, CDKN1C, CDON, CEMIP, CENPI, CEP76, CHN2, CHST2, CLCN1, CLMN, CNKSR2, CNTFR, COL24A1, COL9A2, CREB5, CRLF1, CRYZL1, CSGALNACT1, CSRNP3, CST6, CXCL1, DBF4, DBP, DDR1, DENND1A, DENND4A, DEPDC1B, DLGAP1, DLX2, DLX3, DNAI4, DNASE1L3, DPT, DRC3, DRC9, DUSP10, DUSP4, DYNC1I1, EGF, EIF3CL, ELANE, ELOVL6, EMCN, EXOC3L2, EXTL1, F3, FAM110B, FAM20C, FASTKD1, FBLN1, FBXO45, FCRLB, FGF11, FGFR2, FIBIN, FLRT2, FREM3, FSIP2, G0S2, GCH1, GFPT2, GPR179, GPR39, GPRC5A, GPRC5B, GRIA1, GXYLT2, GYPC, HES1, HLX, HR, HRK, HS3ST2, HS3ST3A1, HSFX1, HSPB7, ID1, IDNK, IFITM10, IGFN1, IL18R1, IL2RB, ITGA8, ITGA9, IYD, KANSL1L, KCNC3, KLF9, KLHL25, KSR1, LAMP3, LANCL3, LDHD, LMO7, LRIG1, LRRC73, LRRC75B, LRRIQ3, LZTS1, MAFB, MAGI2, MALL, MAP6D1, MARCHF10, MCM10, MEOX2, METTL4, MGAT3, MGAT4C, MICOS10-NBL1, MINDY2, MLXIPL, MROH7, MTBP, MYH2, MYH3, MYOT, MYOZ1, NCKAP5, NDRG1, NDRG4, NGFR, NID1, NOG, NOL4L, NOVA2, NPIPA5, NPTX1, NRN1, NTM, NUCKS1, ODAD2, OPRL1, OSR1, OTULINL, PALB2, PAPPA, PARM1, PARP16, PCBP3, PDPN, PER3, PGF, PHETA1, PHF24, PHKB, PIEZO2, PIGV, PIGY, PKP3, PLCB1, PLCXD2, PLK2, PLPPR3, PNMA8B, POC1B, PODXL, PPARGC1A, PPIL6, PPP1R3F, PRH1, PRKCZ, PRR15, PRR29, PRR5L, PRTFDC1, PTGR2, PTPRF, RASA4B, RASGEF1B, RELCH, RELN, RELT, REP15, RFTN1, RGMA, RGS4, RGS5, RNF122, ROR2, RPL17-C18orf32, RPS10-NUDT3, RTL9, RUMY4, S1PR1, SAMD10, SAMD11, SARM1, SCARA5, SERPINA3, SERPINE3, SFR1, SHISA9, SLA, SLC15A2, SLC26A4, SLC39A8, SLC4A8, SLITRK1, SMAD6, SMIM36, SNAI1, SOBP, SOCS5, SOX12, SOX8, SPAAR, SPATA17, SPDL1, SPDYE10, SREK1IP1, ST6GALNAC2, ST6GALNAC3, STK17B, STPG4, STRIP2, STXBP6, SYBU, TBX1, TBXAS1, TCEANC2, TET1, TGFB3, THBD, THBS4, THSD8, TIFA, TIGD2, TMEM106A, TMEM132B, TMEM191C, TMEM265, TMEM35A, TNS4, TP53INP2, TRIB3, TRIM6-TRIM34, TRIM72, TSPAN32, TTYH1, TXNDC16, UBE2QL1, UBN2, UCHL3, USP30, VEGFA, VSIR, WFDC1, WNT3, WNT5A, XIAP, XPNPEP2, ZBTB8A, ZC2HC1C, ZFC3H1, ZFPM1, ZNF30, ZNF436, ZNF57, ZNF594, ZNF628, ZNF658, ZNF682, ZNF736, ZNF75D, ZNF766, ZNF791, ZNF813, ZNF823, ZNF836, ZNF850, ZSCAN2

Column: DataSheet3.CSV--Unnamed_0
Caption: Click here for additional data file
Genes (426): ABCC1, ABCC2, ABLIM2, ABTB2, ACKR1, ACTN3, ADAMTS5, ADCY5, ADGRL2, ADH1B, ADRA2C, ALOX15B, ANKRD36B, ANKRD6, AP1G2, AP1S2, ARHGEF12, ARMC9, ARRDC3, ATAD3C, ATF5, ATP11C, ATP6V1A, ATP8B1, B3GALT5, B3GLCT, B4GALNT1, BCHE, BEST4, BIN1, BORCS8-MEF2B, BRCA2, BRINP1, C11orf96, C15orf62, C1QTNF1, C1orf167, C1orf21, C1orf56, C4B, C5orf46, CABP1, CACNA1G, CADM3, CAMK2A, CARMIL2, CASKIN1, CBARP, CCDC117, CCDC126, CCDC159, CCDC69, CCDC81, CCDC85A, CCDC88C, CD82, CD83, CDKN1C, CDON, CDYL2, CEACAM19, CEMIP, CENPV, CEP104, CEP112, CEP76, CEP85L, CFP, CHI3L1, CHN2, CHRM4, CHRM5, CHST2, CHST3, CLCN1, CNEP1R1, CNKSR2, CNTFR, COL22A1, COL4A4, COL9A2, CPEB2, CPNE3, CROCC2, CSKMT, CSRNP3, CST6, CYP26B1, DAW1, DBP, DDR1, DEPDC1B, DHX34, DICER1, DIP2B, DLX2, DLX3, DNAI4, DNASE1L3, DNM1, DNM3, DOP1A, DOP1B, DUSP10, DUSP4, EBF1, EEIG1, EGLN3, EIF2AK2, ELANE, ELOVL4, EMCN, ENG, ESRP2, ETS1, EXOC3L2, EXTL1, FAM185A, FAM20C, FANCA, FARP2, FBLN1, FBXO45, FIBIN, FIRRM, FLRT1, FLRT3, FRMD3, FSIP1, FUT2, FUT8, FZD1, G0S2, GALNT4, GCHFR, GFPT2, GLYATL1, GNB4, GNRH1, GPR157, GPR162, GPR179, GRIA1, GYPC, H2AC18, HACD2, HDAC9, HECW2, HEY1, HLA-DMA, HLX, HMCN1, HR, HS3ST2, HS3ST3A1, HSD11B1, HSPA6, HSPB7, HTR7, HYCC2, HYPK, IBA57, ID1, IGFL4, IGFLR1, IGFN1, IL12RB2, IL13RA1, IL15, IL18BP, IL2RB, IL33, IL33R, IL7R, ILDR2, IMPA2, IQCK, ITCH, ITGA4, ITGA8, KALRN, KANK4, KBTBD7, KCNQ5, KDM5A, KHDC1, KLF10, KLF16, KLF9, KLHL28, KPTN, LAPTM5, LILRA2, LMO7, LNX1, LNX2, LRP2, LRRC15, LRRC57, LRRC7, LRRC73, LRRC75B, LYST, MAFB, MAGI1, MALL, MAMDC4, MANSC1, MAP2, MARCHF1, MARCHF10, MED12L, MED13, MEGF9, MEOX2, METTL27, METTL4, MGAT5, MICOS10-NBL1, MICU3, MLANA, MLXIPL, MMP15, MPP4, MTBP, MTMR10, MTRR, MXRA5, MYCBP, MYL5, MYL6B, MYO10, MYOZ1, NAT14, NAV2, NCOA4, NDRG4, NEIL1, NEMP1, NEO1, NETO2, NFASC, NFE2L3, NGFR, NHS, NNMT, NOG, NOVA2, NPIPA5, NPTX1, NR3C2, NRG4, NRP1, NTRK3, NUDT4B, NUFIP2, NUP43, OBSCN, OR10A6, OSR1, PAOX, PAQR3, PARM1, PCDHB12, PDE7B, PDLIM5, PDZD4, PECAM1, PELI1, PER3, PFKFB2, PGAP1, PGF, PGM2L1, PHF24, PHOSPHO1, PIEZO2, PIP4K2A, PLAC8, PLCXD1, PLEKHB1, PLEKHG1, PLK2, PLPP4, PNPLA7, PODXL, PPARGC1A, PPP2R1B, PPP2R5E, PPP3R1, PRDM6, PREPL, PREX1, PRG2, PRH1, PRIM1, PROX2, PRPS1, PRR19, PRRX1, PRSS27, PRTG, PSG5, PTCD3, RABGAP1, RAD18, RAD54B, RANBP3L, RASAL2, RBKS, RBM12B, RCAN3, REC8, RELCH, RELN, RFTN1, RGS4, RGS5, RNF152, RNF208, RPL17-C18orf32, RSPH3, RTP4, RUBCNL, RUNDC3A, RYR1, S100A10, S1PR1, SALL2, SAMD11, SAMD5, SARS2, SATB1, SCARA5, SCN5A, SCNN1D, SCUBE3, SCX, SDK2, SEC14L5, SEMA4G, SERPINA3, SERPINB7, SERTAD4, SETDB2, SIK1, SLC12A2, SLC12A6, SLC38A2, SLC43A2, SLC4A8, SLC6A20, SLC8A1, SLCO2A1, SLIT1, SLITRK5, SMAD6, SMAD9, SMIM36, SNAI1, SNTB2, SOCS5, SOX12, SPRED1, SRGAP2B, SRPX2, ST6GALNAC3, STIL, STK17B, STUM, SYBU, SYNM, TBX1, TBXAS1, TEDC2, TENT5A, TET1, TEX14, THBD, THBS4, TIMP4, TM4SF1, TM7SF2, TMEM191C, TMEM220, TMEM240, TMEM25, TMPRSS5, TNNC2, TOP1MT, TP53INP2, TRIM6-TRIM34, TSEN2, TSNARE1, U2AF1L4, USP13, USP37, VEGFB, VPS9D1, WDCP, WFDC1, WNT11, WNT3, XAGE2, XPNPEP2, YIPF4, ZBTB12, ZCCHC2, ZFP14, ZMYM1, ZNF214, ZNF250, ZNF385A, ZNF431, ZNF436, ZNF438, ZNF451, ZNF454, ZNF562, ZNF585A, ZNF681, ZNF836, ZNF844, ZSCAN23, ZSWIM4, ZYG11B
